Paper: PMC4501785
Gene lists read by software from the paper's tables and supplementary files (Rummagene). Names were converted to human gene symbols, whatever the organism studied; row order is not kept.

Column: pone.0133070.s002.txt--Unnamed_1
Caption: expression of the 50 most abundant platelet mRNAs in each group is shown in **S1 Table**  The 50 most highly abundant mRNAs in each platelet group using mean mRNA expressions (n = 4 per group).* Transcripts that were not found in the top 50 of the other groups.(TXT)  Click here for additional data file
Genes (48): ACTB, ACTG1, B2M, CALM3, CCL5, CD226, CLU, CORO1C, CTSA, DYNLRB1, F13A1, FLNA, FTH1, FTL, GPX1, H2BC21, H3-3A, HERPUD2, HLA-E, ITGB3, ITM2B, LIMS1, MAP3K7CL, MMD, MYH9, MYL12A, MYL9, NRGN, NRIP1, PF4, PF4V1, PGRMC1, PPBP, PTGS1, PTMA, RAP1B, RGS18, RSU1, RUFY1, SH3BGRL, SH3BGRL3, SOD2, SPARC, TAGLN2, TMSB4X, TSC22D1, TUBB1, YPEL5

Column: pone.0133070.s002.txt--Unnamed_2
Genes (46): ACTB, ACTG1, ANKRD12, B2M, CALM3, CCL5, CD226, CLU, CORO1C, CTSA, DYNLRB1, F13A1, FLNA, FTH1, GAPDH, GPX1, H3-3A, HERPUD2, HLA-E, ITGB3, ITM2B, LIMS1, MAP3K7CL, MEMO1, MMD, MYH9, MYL12A, MYL9, NRGN, NRIP1, PF4, PF4V1, PGRMC1, PPBP, PTGS1, PTMA, RAP1B, RSU1, SH3BGRL, SH3BGRL3, SOD2, SPARC, TAGLN2, TMSB4X, TUBB1, YPEL5

Column: pone.0133070.s002.txt--Unnamed_3
Genes (44): ACTB, ACTG1, B2M, CALM3, CCL5, CFL1, CLU, CORO1C, CTSA, DYNLRB1, EMC3, F13A1, FLNA, FTH1, GAPDH, GPX1, H2BC21, H3-3A, HBA2, HLA-E, ITGB3, ITM2B, LIMS1, MEMO1, MMD, MYH9, MYL12A, NRGN, NRIP1, PF4, PF4V1, PGRMC1, PPBP, PTGS1, RAP1B, RBX1, RSU1, SH3BGRL3, SOD2, SPARC, TAGLN2, TMSB4X, TUBB1, YPEL5

Column: pone.0133070.s002.txt--Unnamed_4
Genes (48): ACTB, ACTG1, B2M, CALM3, CCL5, CFL1, CLU, CORO1C, CTSA, DYNLRB1, EMC3, F13A1, FLNA, FTH1, FTL, GAPDH, GPX1, H3-3A, HBA2, HERPUD2, HLA-E, ITGB3, ITM2B, LIMS1, MAP3K7CL, MEMO1, MMD, MYH9, MYL12A, NRGN, NRIP1, PF4, PF4V1, PPBP, PTGS1, PTMA, RAP1B, RBX1, RSU1, RUFY1, SH3BGRL3, SOD2, SPARC, TAGLN2, TMSB4X, TUBB1, UBE2D2, YPEL5

Column: pone.0133070.s002.txt--Unnamed_5
Genes (43): ACTB, ACTG1, B2M, CALM3, CCL5, CLU, CORO1C, DYNLRB1, EMC3, FTH1, GPX1, H2BC21, H3-3A, HERPUD2, HLA-E, ITM2B, LIMS1, MAP3K7CL, MEMO1, MMD, MYH9, MYL12A, NRGN, NRIP1, PF4, PF4V1, PPBP, PTGS1, PTMA, RAP1B, RBX1, RGS10, RSU1, SH3BGRL, SH3BGRL3, SOD2, SPARC, TAGLN2, TMSB4X, TSC22D1, TUBB1, UBE2D2, YPEL5
